Paper: PMC4772995
Gene lists read by software from the paper's tables and supplementary files (Rummagene). Names were converted to human gene symbols, whatever the organism studied; row order is not kept.

Column: dpa-0001-0011.nxml--GeneID
Caption: We found altogether **2**  First 20 genes with the most altered RNA expression levels in vitiligo patients versus controlsGRID2IPMYO6LRRC48C3orf32HMMR (HRAMM)SNORD78SPON1MIR103–A1NAA11LOC285547LOC283761SNORD23ARSJFOLR3SNORD81SNORA78SPEM1PRRG3MIR181CSLC2A14
Genes (11): ARSJ, DRC3, FOLR3, GRID2IP, MYO6, NAA11, PRRG3, SLC2A14, SPEM1, SPON1, SSUH2
